Paper: PMC8947828
Gene lists read by software from the paper's tables and supplementary files (Rummagene). Names were converted to human gene symbols, whatever the organism studied; row order is not kept.

Column: ad-13-2-552.nxml--Gene
Caption: quantified the results by using the 2-ΔΔCT method. The specific primers are listed in **Table 1**  Primers based on the rat genome used for RT-PCRGAPDHCB2Rp16INK4αCol-2SOX9Nrf2COX2HMGB1MMP9MMP13
Genes (6): MMP9, GAPDH, MT-CO2, HMGB1, MMP13, SOX9
